Paper: PMC9360036 (part 1 of 3)
Source: Rummagene, which extracts columns of genes from supplementary tables. Genes are given as human symbols even where the study used another organism, and not in the table's order.

Column: 42003_2022_3708_MOESM8_ESM.xlsx-Fig_1B-Protein; 42003_2022_3708_MOESM4_ESM.xlsx-N-M4K4_vs_BioID-CTRL-Alternate_ID
Caption: negative Log10 p-values of Student’s t-test. Enriched proteins are highlighted in red (p < 0.0**5**)  Supplementary Data 5
Genes (490): PRPF8, HBS1L, RPL35A, CAPRIN1, PPP6C, MAP3K7, EDF1, PRCC, APBB1, EXOSC6, HDLBP, RRP1B, DHX57, PRMT5, RPS5, MRE11, SLC16A1, FUS, EIF4A1, DVL2, DHX15, PPP2R2A, UPF1, PCBP1, IBTK, H1-10, SAFB2, HDAC2, RCN2, RPS27A, GNL3, ARPC2, RBM34, CSNK2B, DDX52, TRMT1L, PKN2, FXR2, ANKRD50, AP3S1, SNX18, TUBB1, RBM10, ZC3HAV1, CLINT1, RPS6KB1, DIS3L, RPAP3, SNW1, DIS3, PRMT7, DYNLL1, SIKE1, ANKRD17, IGF2BP3, NOP56, RPL32, EIF4G1, CEP170, PURA, CDC42BPA, CCT5, DDX1, SPDL1, G3BP1, GTF2E2, AFDN, GTPBP4, SMARCAD1, EIF4B, PCMT1, LARP1, RNF10, SRSF5, SUGP2, RPL26L1, DNAJA2, PRKAR2A, FHL1, SMARCA5, BCAS2, TUBB4B, UBE2M, CDC5L, DNAJA3, AP3D1, DBNL, TJP1, TLN1, JPT1, PUF60, SWAP70, PSME3IP1, CNKSR3, CHAC2, HNRNPUL1, TBL3, ACSL3, PRDX6, DDX24, SNRNP200, OBI1, SDC2, ZYX, PRRC2B, STRN3, CCT7, LSM3, CSNK2A2, PPP2CA, SET, CNOT12, DHX30, DDX31, C1orf52, NACA, STAU1, PNN, PJA2, TAGLN2, TRA2B, PRKRA, ILKAP, FXR1, SRPK1, CCT3, APC, RPL30, DYNC2I2, VPS36, C12orf57, MRTO4, RANBP2, ZNF512, DNAJA1, GTPBP1, CAMSAP2, EXOSC8, YWHAQ, AP3M1, CFDP1, SART3, BUD13, N4BP2, HCFC1, FIP1L1, FTSJ3, PDLIM3, TNIK, RTF1, U2AF1, NFX1, PPAN, ARF4, EEF1G, TBKBP1, YTHDF2, HERC2, CEP192, CHMP5, DDX18, DHX29, NOSIP, STRN4, EIF6, RBBP4, RBM17, RPL26, DHX37, RANBP1, TBL2, RPS10, MINK1, EXOSC7, EFTUD2, TXLNG, HSPH1, MAP7D3, XRN1, ZNF598, LUZP1, AMOT, NSFL1C, CHMP2B, PWP1, STRN, CCT2, RBM28, TMPO, BAG5, NAT10, DDX41, IFT74, CPSF6, U2SURP, ZFYVE16, KIF23, NOP16, ACLY, CDC42EP2, PGAM5, UBAP2, LTV1, RPL18A, IST1, TMA16, MTHFD1L, CHD4, NOP53, RPL27, SLMAP, RBM15, IK, PLEC, FASN, WDR11, SYNCRIP, RTCB, SRSF6, KPNA6, ZBTB1, ZC3H11A, MTA2, INTS12, WDR77, PSPC1, RPL36, CD2BP2, ATRX, PIH1D1, SRP9, UACA, RPL29, PHRF1, EIF2S3, FLNA, TRA2A, NUFIP2, CGN, TANC1, EIF5B, ACTR3, STEEP1, RELA, TUBB2B, CTTN, SMNDC1, THOC2, EIF2S1, AP2M1, DDX5, DDX21, AKAP11, RPA3, RPF2, BTF3, CCDC137, HNRNPM, SH3GL1, ACIN1, RRBP1, KNL1, LACTB, PAICS, SLC4A1AP, RPS19, PRKAR1A, PPP1CA, TRIM26, DDX42, ABCF1, DDX39A, EIF3I, PPP2R1A, ZNF638, ACTR2, MRPL11, TXNL1, PHF6, RPLP1, FGFR1OP2, TUBB4A, KLHL7, NCOR1, EEF2, BLM, PPP1CC, MPP1, RPA2, EPB41L2, RPL13A, GPN1, DSG2, YWHAE, DDX54, USP10, DNAJC8, YBX3, MRM3, EIF3L, TRIM25, DVL1, CHORDC1, YTHDC2, RSL1D1, TRIM27, NUP50, WDR75, CC2D1A, FAM50A, ZNF326, MCM5, WAPL, SF1, CLNS1A, CHERP, CRKL, RPL34, CSNK2A1, TRIM28, STAU2, RUVBL2, PSMD4, TBK1, STRIP1, IGF2R, NSUN2, ERBIN, POLR2A, DDX47, SPATS2, DNAJB1, GPC4, XRN2, ATXN2L, WDR6, MAGOHB, SUB1, ZRANB2, WASHC2A, LRRC59, RBM25, NMNAT1, DIP2B, FEN1, NOLC1, SNX9, ERCC6L, CACYBP, YWHAZ, EXOSC4, FAM193B, LLPH, RPL21, RPL15, RCC2, CAPZA1, CTPS1, STMN1, CHMP4B, PPIA, PLRG1, ANXA2, NELFE, AKAP1, MAP1B, SKA3, RPS24, ADD1, MAZ, CIAPIN1, PRDX2, CDV3, CDCA2, POLA1, DCAF7, MOB4, HNRNPF, SRRM1, GRSF1, RBM4, PURB, WDHD1, COIL, JPT2, TANC2, STRAP, RPL14, EPB41, SERBP1, DRG1, DNAJB4, GPALPP1, SF3A3, CNN3, MTHFD1, RANGAP1, BTF3L4, RTRAF, NIFK, PRPF3, RBM27, NXF1, TFCP2, NAP1L1, PDLIM1, YY1, EIF5A, PPIL4, POLA2, SQSTM1, PRPS1, RASAL2, ALYREF, SNRPA1, SF3B6, CCDC88A, RAPGEF6, CENPE, MAP4, SPTY2D1, ZNF106, EIF3D, TPD52L2, WARS1, EIF3G, TSLIG3A, PCNP, PPP6R3, NKRF, SUGT1, PPFIA1, DVL3, ERCC5, HSPA5, TXLNA, CAMSAP1, PRPF4, EXOSC5, IMPDH2, VIPAS39, RBM33, EXOSC10, BUB3, CZIB, SETD2, CEP131, GRWD1, TSR1, NARS1, SEPTIN7, PPM1G, HAT1, MOV10, FMR1, TJP2, CSDE1, CCDC124, SF3B1, ARCN1, UBAP2L, RPS6, PHF5A, SRP14, COPZ1, PRPF19, MTDH, PRRC2C, STIP1, KDM5A, RPSA, NUDC, CPSF2, ZNF24, GNL2, ECHDC1, SNRPB2, SRRM2, LSM14B, DNTTIP2, POLDIP3, XRCC6, GART, CHLSN, RBMX2, ZC3H15, MYBBP1A, CMAS, RBM6, NKAP

Column: 42003_2022_3708_MOESM8_ESM.xlsx-Fig_1B-Protein_1
Caption: negative Log10 p-values of Student’s t-test. Enriched proteins are highlighted in red (p < 0.0**5**)  Supplementary Data 5
Genes (490): TUBB4A, FXR1, DHX29, CHERP, MOB4, NMNAT1, TANC1, TXLNA, EIF4B, PSME3IP1, SNRPA1, YWHAE, TSR1, MRPL11, HNRNPUL1, MRTO4, DIP2B, APC, DDX18, PGAM5, RBM25, ERCC6L, CC2D1A, RANBP1, MTHFD1L, GTPBP4, CDC42EP2, BAG5, NAT10, DHX30, EIF4G1, PKN2, SUB1, RBM4, PRPF19, DCAF7, WARS1, EIF4A1, FIP1L1, SETD2, RPL14, DNAJA2, TJP1, RPA3, EIF2S1, THOC2, TLN1, SMNDC1, FLNA, TRIM28, CEP192, SLMAP, PCBP1, UACA, SQSTM1, CENPE, PCNP, VIPAS39, MAZ, IFT74, ZNF24, LSM14B, RPF2, SAFB2, ILKAP, POLDIP3, RPS6, RANBP2, PHRF1, SLC4A1AP, NOSIP, YWHAZ, MAP1B, SRPK1, CHORDC1, MINK1, ACIN1, RPA2, TRIM26, PPIL4, EEF2, EXOSC5, CSNK2B, DVL1, LLPH, VPS36, PNN, SEPTIN7, KIF23, USP10, TRMT1L, NOP56, HSPH1, MTHFD1, ZC3HAV1, TAGLN2, ACTR3, DNAJB1, CTPS1, RPS6KB1, BTF3, NOP16, DDX54, TRA2B, SPDL1, CSNK2A1, SRP9, NSFL1C, ZNF512, TRA2A, SRSF6, ANKRD50, YBX3, ARPC2, CEP170, BUD13, DVL3, COPZ1, STAU1, PHF5A, CHMP2B, TANC2, DHX57, EEF1G, CCDC124, SET, WASHC2A, PAICS, TXNL1, FAM50A, RPL26L1, ZYX, RPL30, EIF5B, TXLNG, GPN1, CAPZA1, ERCC5, TBL2, EPB41, RPSA, CCT5, POLA1, PRRC2C, WDR6, SMARCAD1, PRMT5, ACLY, SNRPB2, PPP6C, ZC3H15, CSDE1, CLNS1A, ZNF106, SNX18, ERBIN, RPL15, DNTTIP2, CCT3, CDC5L, BCAS2, JPT1, PRPF8, RPL13A, SART3, HBS1L, DSG2, PURA, KPNA6, FGFR1OP2, BUB3, WDR11, KNL1, PRDX2, MAP4, DVL2, LSM3, ZFYVE16, PHF6, DYNLL1, DNAJC8, GART, NSUN2, RSL1D1, CHLSN, ZBTB1, PPAN, EIF3L, RPS24, YTHDC2, PIH1D1, MTDH, STRN, RPL35A, CDC42BPA, PPP2R2A, NUDC, NKRF, DNAJA3, TUBB2B, POLR2A, RBM17, XRCC6, RANGAP1, KDM5A, SIKE1, HNRNPM, PSMD4, RPS27A, PPFIA1, FTSJ3, PPP2CA, TPD52L2, NARS1, PRMT7, ATRX, FASN, TRIM25, EXOSC4, ZNF598, STEEP1, MCM5, RBM34, DBNL, RPL32, TRIM27, RTCB, HSPA5, NACA, PRDX6, CSNK2A2, SUGP2, MYBBP1A, BLM, RPAP3, GTF2E2, IMPDH2, MAP3K7, LTV1, EXOSC7, HNRNPF, CLINT1, CCT7, RPS19, CPSF2, DIS3L, KLHL7, EIF3D, CNN3, STMN1, FXR2, MPP1, DHX15, G3BP1, RPS10, PJA2, EIF5A, RPL26, IST1, SUGT1, CMAS, DYNC2I2, EIF3I, NCOR1, SF3B6, RPL27, WDR75, U2SURP, PPP1CA, GNL3, TBKBP1, AP2M1, CTTN, SWAP70, PPP2R1A, RBM33, PRCC, XRN1, HERC2, AMOT, RAPGEF6, LARP1, PSPC1, C12orf57, DDX41, RNF10, ANKRD17, CHMP5, OBI1, CFDP1, EXOSC8, SF1, CHMP4B, DDX31, EIF6, RBBP4, YY1, MAP7D3, EDF1, DDX5, ACTR2, TSLIG3A, CAPRIN1, HDAC2, GPC4, ACSL3, RPL34, SH3GL1, WAPL, CHAC2, EIF2S3, PRKRA, ZC3H11A, CNKSR3, SNRNP200, EXOSC6, FEN1, DDX42, H1-10, STRIP1, XRN2, ZNF326, NELFE, SEPTIN9, CPSF6, PPP6R3, CEP131, AP3S1, SDC2, APBB1, GNL2, PDLIM1, DDX52, RBM6, SPTY2D1, TMPO, BTF3L4, GRWD1, DIS3, CDV3, SYNCRIP, RRBP1, LACTB, GPALPP1, RCC2, INTS12, TUBB1, ZNF638, RTRAF, RBM10, PLEC, PDLIM3, PURB, EPB41L2, DDX21, HCFC1, PRKAR1A, IK, ZRANB2, TJP2, ATXN2L, CRKL, RPS5, PRRC2B, ADD1, HAT1, STIP1, CGN, MAGOHB, NOP53, CZIB, NIFK, EIF3G, NFX1, UPF1, ARF4, U2AF1, SNW1, ECHDC1, EFTUD2, PCMT1, RPL21, RPLP1, UBE2M, TBL3, TFCP2, RBM27, AFDN, YTHDF2, CHD4, CACYBP, PPM1G, IBTK, SLC16A1, NUFIP2, WDR77, AP3M1, WDHD1, ARCN1, SRRM2, CD2BP2, GRSF1, UBAP2, PWP1, PUF60, RRP1B, DDX24, DRG1, SRSF5, PLRG1, DHX37, RBM28, COIL, SKA3, CIAPIN1, CCDC88A, TUBB4B, PPIA, CCDC137, GTPBP1, LUZP1, TNIK, FHL1, PRPF4, RELA, STRAP, AKAP1, RASAL2, SPATS2, MTA2, TMA16, CAMSAP2, EXOSC10, N4BP2, NAP1L1, CDCA2, FAM193B, DNAJA1, STRN4, C1orf52, RUVBL2, TBK1, PRPF3, RPL36, SRP14, AP3D1, FUS, ANXA2, SF3A3, DDX47, RBMX2, PRPS1, HDLBP, IGF2R, RPL18A, LRRC59, AKAP11, SNX9, NXF1, CCT2, MRE11, ALYREF, DDX39A, SERBP1, DNAJB4, JPT2, IGF2BP3, MOV10, RPL29, PPP1CC, NKAP, MRM3, YWHAQ, FMR1, STAU2, STRN3, SRRM1, PRKAR2A, NOLC1, RBM15, NUP50, ABCF1, DDX1, SMARCA5, CNOT12, RTF1, POLA2, UBAP2L, CAMSAP1, SF3B1

Column: 42003_2022_3708_MOESM8_ESM.xlsx-Fig_1E-Protein
Caption: negative Log10 p-values of Student’s t-test. Enriched proteins are highlighted in red (p < 0.0**5**)  Supplementary Data 5
Genes (1100): PRMT7, SFN, EIF3G, RPL13A, CLINT1, SRPK2, DHX29, STRN, H2AC1, DIS3L, ATG2B, EIF3M, DCD, AP1M1, GAPVD1, PDE4DIP, AHNAK2, DVL1, TMOD2, CORO2B, SPTBN2, EMSY, LZTS1, PSMC1, KHDRBS2, EIF3F, RPRD2, BIRC6, PFKM, DNMBP, ZFYVE16, SLK, SNX9, MX2, RRP12, PLRG1, MED11, OXSR1, CALD1, COL1A2, PPP2R1A, PIK3R4, NUDC, IFT74, HSPE1, RALGAPB, VPS33B, YWHAG, INPPL1, KMT2A, WASHC5, PRPF4, RPL5, EFCAB5, RBMX2, ARHGAP31, RING1, GNAS, BOD1L1, WDR45, PRMT5, PSMC3, THOC6, YWHAE, CAMSAP1, MYLK, MED4, WNK1, STRIP2, SSB, DYNC1LI2, TAF1, COPS4, ILKAP, NXN, CDC42BPA, EPB41, RPLP1, PFKP, SUGP2, PHF12, RPS5, DOCK6, EIF5, DIAPH1, ELOC, RPLP2, MED14, LARP1, TXLNG, HRNR, TJAP1, USO1, HEXIM1, NASP, DNAH12, FMR1, DAB2IP, BACC1, KLC1, CHD4, NHSL3, BANF1, GOLGA2, BIN1, CHMP4B, ARHGEF2, EXOSC2, MOV10, RELA, VPS13C, TJP2, PDCD11, STRIP1, STRN4, TUBB6, AMPD2, NCKAP1, COPB2, TTF2, KIF2A, NOL6, PRKAR2B, WDHD1, NUP62, PIP, TAB1, MYL1, WASHC2C, MOB4, SUB1, NUP153, EIF2A, FXR2, MGA, AKAP1, VPS51, GSN, CPSF2, ADNP, TLN1, CPSF1, PPM1G, SMARCE1, ARFGAP2, KNL1, CAVIN1, RABL6, DIP2B, PHF3, CTPS1, MYOF, POLR1G, SNRPD1, SYNJ2, RAPGEF6, SRP68, PSMD1, ERBIN, CCT6B, AGRN, CSNK2A1, RGPD1, MCM3AP, SRRM1, DIS3, RPL34, HNRNPUL1, RAB11FIP5, ANKRD17, SPECC1, HNRNPF, PDLIM1, PLEKHA5, RUVBL2, THOC2, BCAS2, GATAD1, PABPN1, CCDC88A, PRPF40A, ASH2L, SCFD1, PGAM5, PCLO, EIF3I, MAGEB2, EDC4, EIF4B, ANAPC1, TBL1XR1, RECQL, WDR26, DHRS2, PUM1, PXN, UPF1, COPE, BCLAF1, SEH1L, GPS1, WASHC4, POLD3, DNM2, TAF6L, STIM1, RBBP5, IMPDH2, RPA2, PSMD5, STRAP, HMGA2, EIF6, FGF2, NUP107, CAPRIN1, ZMYM4, RTN4, GIT2, GPRIN1, RSU1, GATAD2B, IQGAP1, PIAS2, LYPLA2, TRAPPC14, STAU2, PURB, VIPAS39, ST13, TXLNA, TSR1, UTP18, CNN3, TNNT1, TRAPPC3, R3HCC1L, RAB3GAP1, DDX42, MCRIP1, TMEM263, AHCTF1, SYNRG, MYBBP1A, OBI1, CROCC, MTA3, EIF3K, ADD2, NT5C2, ABCD3, DAPK3, POLR2E, MYO9B, PRMT1, MTHFD1, SRPRB, TNPO1, ERCC6L, TPD52L2, MAP1A, DNTTIP1, NUDT21, BABAM1, NSUN2, SRPRA, TTK, JPT2, PCNP, EML4, AP2S1, MRTFB, PABPC1L, HAUS6, IGF2R, CPSF3, STIP1, ERCC3, TADA3, ATE1, PICALM, ECHDC1, PSMD13, NCOR2, EXOSC10, EHD4, SMG1, PHB2, CDK6, CNOT3, NME2, WDR91, PURA, NFKBIE, GAR1, SAMM50, FARSB, EIF4G2, TAF9, HDLBP, TAF5, RPL38, EEF1B2, CUL4B, RTRAF, KNOP1, PSMD6, PRPF3, RBM17, CPSF6, CAVIN3, SNX18, POLR2A, AFG2A, STAT1, UBAP2L, CD2BP2, SMARCA1, PPP1R10, RBM10, CDC23, TPD52, NFRKB, SMARCA2, SERPINB12, FTSJ3, SF3B5, ORC3, RBM27, NUFIP2, MYO1C, EIF5A, PPP6R1, NT5E, RIF1, ZC3H14, PSME3IP1, PRRC2C, LSM3, IFI16, DHX15, GID8, PTPN12, TOP1, CAD, PRKACA, DHX36, CHERP, EIF3D, VARS1, SPAG9, LPXN, SF3A2, ILK, INTS1, CLMN, TP53BP1, CAP1, ABI1, KTN1, KPNA4, CD59, CCAR1, CHAF1B, EIF4G3, MPDZ, SART3, CYFIP1, TRMT6, DDX23, BTF3, AP3M1, RNF2, PSMC2, YTHDF2, NEFH, GNB2, RAE1, CPSF7, GTF2I, USP47, MACF1, WARS1, RPS26, OCRL, MAP1B, ENAH, ARHGEF18, CAMK2D, EPHA2, PSMD11, SNAP23, CDK12, LGALS8, RAB10, THOC1, H1-10, WDR70, EXOSC3, ARHGAP35, TBPL1, SEC24A, COPG2, AGFG1, RBBP4, HNRNPM, SNRNP70, XRN2, LRRFIP1, MAP4, ASCC2, TANC2, VPS45, UBAP2, RNPS1, BPTF, KIF21B, BCCIP, PPP1CA, FKBP15, PSMD4, TCERG1, PRPF6, YTHDF1, AHSA1, NUP133, GTF3C5, SNRPD2, MED9, HDGFL2, HSPA4, PAK2, UBA1, G3BP2, EIF3H, URI1, RPL35A, ANKRD28, IGF2BP2, MDC1, DIDO1, DNAJB1, CRYBG3, USP7, TBL2, AFF4, STK3, TXNL1, IBTK, CTNND1, ARCN1, FHL1, TAGLN2, KEAP1, CCNC, CDC27, PCMT1, SDC2, MAP3K7, CDKN2AIP, TAF2, WDR11, ZC3H13, SPATS2L, IARS1, GNAT3, EIF2S2, ARF6, MED17, SIKE1, SACK1H, EIF3J, CDC42BPB, EIF3E, UBE2M, CGN, SEC16A, DHX57, KDM1A, SRP14, CAMSAP2, TANC1, SON, DDX55, PPP6R3, FASN, BAG3, PSMC4, ATP2A2, TRAPPC10, EGFR, PCBP3, FNBP4, TUBB1, EEF1G, GPKOW, PPP2CA, TAF4, MED16, KHDRBS1, YBX3, BICD1, SIPA1L3, HSPA6, HDGF, XRN1, PGAM1, CHD8, SGF29, DHX30, GCN1, SLMAP, SDC1, POLR1A, PFDN4, RCC2, TSC1, CCN1, PRPF31, RASAL2, BACH1, ACTL6A, TAF12, EPS15L1, ANKHD1, NAT10, NCAPH, SMC4, EXOSC4, NACA, PSPC1, XAB2, HP1BP3, ACTR8, S100A11, S100A10, RPL36, DPY30, NFKB1, PDLIM5, ECPAS, PFKL, PSIP1, PSMA6, TMPO, NSFL1C, LSM8, SRSF10, CDC16, BRCC3, LTV1, XPO1, GNPDA1, TRIM28, PPP1CB, STRN3, MRE11, CNOT12, DNAAF10, SEPTIN8, EPB41L3, ACIN1, DNAJB6, MTREX, CHD1, MAP4K4, USP10, SPTBN5, HDAC2, DNM1, GPATCH8, GTF3C1, RPS10, EPPK1, ARHGEF7, WIPI2, EIF4E, EIF5B, AP2A1, GIGYF2, GPATCH4, GNL2, SF3B6, WDR33, KIF26B, ASCC1, SIN3A, LIMCH1, SKA3, KPNA2, ZNF638, EIF3C, HDAC3, CARD11, DCTN1, WBP11, AAK1, POLD1, FARP1, NR3C1, POLA1, RANBP9, LIN54, RPL32, GATAD2A, NUMA1, FUBP1, RICTOR, HDAC1, CNN2, WDCP, CCN2, DSTN, SERBP1, ATP2A3, PAICS, ZNF318, MED8, TWF2, EIF2S1, YKT6, RRBP1, POP1, NAPG, SF3B4, SBNO1, RPS20, PPP6C, OGT, NUP98, CSDE1, BASP1, BABAM2, SEPTIN6, TOPBP1, DBNL, DARS1, SMNDC1, ADD1, PPP4R2, PUM3, VAPB, TAF10, MED23, GIT1, AGTPBP1, CEP170, WTAP, CWC27, NOLC1, PPP1R18, CLTC, MCM5, RPS13, TEX2, NOL10, LDHB, YWHAB, KIF4A, DVL2, SETD2, MRPL11, PSMD7, BICD2, KIF5A, EXOSC9, CBX5, RPS24, BUB3, SLC17A8, LUC7L3, VIRMA, MTA1, VAPA, NANS, MBD3, GPC6, TXN, H1-5, AFTPH, DNTTIP2, RDX, FAM120A, ZYX, AP2M1, AKAP12, SRRT, WASHC2A, CSNK2A2, RPL12, CLIC1, MID1, RPRD1B, STAT3, DNAJA3, PALLD, USP11, CRISPLD2, PNN, NARS1, KIF13A, EZHIP, EPS15, EHMT1, USP39, MASTL, BLTP3A, FARSA, PMF1, AP2B1, TNS3, ABI2, CBX1, THBS1, THRAP3, PTBP3, RPS4X, OGA, RPL21, EXOSC5, WAPL, GNG12, PPIL4, RFC1, GPN1, CHD7, ERH, TBC1D5, PDS5A, NIFK, AIMP1, LRRC59, CAV1, GTF2H4, LYAR, SNX1, NSRP1, SH3PXD2B, ERCC4, SNRPB, DMAP1, PRKACB, SRSF9, CD2AP, HCFC1, GART, MAGEC2, CSRP1, STMN1, CCDC22, NAP1L4, RBM15, AARSD1, CPQ, HAUS5, REPS1, ATP1A1, COL6A2, PFN1, GEMIN5, USP8, SEPTIN9, ZNF185, EIF2AK2, ETF1, MED10, PPFIA1, AFDN, UBE2I, SIPA1L1, RPL18A, BRIX1, SUGT1, CASK, SPATS2, SF3B2, DICER1, ZC3H15, RALGAPA1, ALYREF, CHAMP1, AP3D1, UTP14A, MYO1A, ATXN2L, ERCC5, ZC3H11A, RPL17, PPP4R3A, GLIPR2, ASAP1, ABCE1, DHX38, RAP1B, PAWR, MED27, WASL, TGM2, DDX41, CC2D1A, PRPF19, SPDL1, CHMP5, ALMS1, ATP5F1B, MYH11, DVL3, ZFP91, PSMD14, IST1, PRRC2A, PDAP1, C1QBP, SNRPB2, EHBP1, NUDT5, BCAS3, CIRBP, FXR1, SUPT20H, POLR1C, CCDC170, PALMD, RANGAP1, PCF11, POLD2, SETX, VCP, GOLGA5, NES, TAF9B, PSMC6, WDR82, TAF6, CDK13, SH3KBP1, MYO1E, RBM26, GSPT1, RPAP3, AGO2, EXOSC6, FAM114A2, ZMYND8, SRSF11, PFDN2, U2AF2, SF3A3, WIPF2, IPO7, KARS1, RBM25, CUL3, CAST, SDC4, PRKAR1A, TRIP12, ZC3H4, NAP1L1, MED7, TRIP4, TRA2A, PML, SCRIB, PYM1, UBR4, PRCC, EPB41L2, EIF3B, CDV3, MCM7, TBK1, ASCC3, GLO1, TPR, PRKAR2A, FILIP1L, CHORDC1, RPL6, KDM5A, TRIP11, NAV1, RBBP7, TRIO, MED15, ACLY, TRAPPC9, PSMD2, AFAP1L2, CIAPIN1, ARHGAP29, SMARCA5, NIBAN2, NIPBL, NCOR1, EEF1D, RAB3GAP2, ZNF622, RTCB, SLC25A31, DKC1, PUS7, XRCC1, WASF2, LMO7, CSNK2B, COPB1, PRDX6, SRP54, MSH2, LSM12, RPS6KA1, TOX4, NEK9, TASOR, FAM91A1, CASP3, MSH6, LRWD1, DNAJA1, ANLN, PIK3C3, CNOT1, G3BP1, DRG1, BCR, VASP, TAB2, PARVA, CACYBP, RPP25L, EIF4G1, MCM3, IPO9, YWHAZ, NSL1, NCBP1, TBL3, POLR2B, SRP9, YLPM1, LPP, EIF4A3, MYO5B, EXOSC8, EIF3L, SYNPO, LACTB, PSMD12, TRMT1L, PUF60, PPP1R2, ZC3HAV1, RAD50, UCHL5, PHF5A, SRPK1, FHL2, CEP192, YWHAQ, PLA2G4A, DSN1, PPP2R5D, PPP2R5C, PRRC2B, LBR, TCOF1, GNB1, ADAR, CSNK1A1, MED24, HOOK1, KIAA1217, SLC25A6, RFLNB, FLOT2, RRP1B, SH3GL1, SMC2, SNW1, VCL, MED1, PLOD3, BTF3L4, ARHGAP17, LSM2, GPC4, NCAPG, RBM28, IMMT, BMS1, SMARCA4, INTS12, PTPN23, MTA2, PIH1D1, MAPRE1, TRRAP, RANBP2, LIMS1, RFLNA, PHLDB2, HAUS4, TTN, AKAP9, FOXK1, EXOSC7, TP53, MINK1, CZIB, FIP1L1, MADD, HSPH1, PSMC5, MED12, CHAF1A, RIC8A, NELFE, GOLGA4, ZNF687, EHMT2, PARD3, MED19, RBSN, SMARCD1, SEPTIN7, CDK9, SLC4A1AP, DNAJB4, LARP4B, KIF5C, ITSN2, RPA3, TMOD1, CAMK2G, DNM1L, SPART, TAF15, RPS17, NBN, CAND1, ESYT1, MED20, NELFA, SMARCC1, PSMD3, SMCHD1, IFT81, ARGLU1, PALM2AKAP2, SART1, TNIK, CPSF4, PSME3, RPL35, ZC3H18, YEATS2, PHRF1, RFX5, PALS1, MTDH, SWAP70, TRIM25, AP2A2, CKAP5, POGZ, DYNLL1, GTF2F1, TAF5L, CNOT9, PLIN3, PACS1, RBBP6, CENPV, RPA1, POP7, DPYSL2, HERC2, SET, AGO3, CENPE, KGD4, BLM, GPC1, CEBPZ, FUBP3, CCNT1, KPNA1, EIF3A, U2SURP, RACK1, GFPT1, COPG1, NUP50, RPN1, PPIH, TLN2, ARFGAP1, FGFR1OP2, G6PD

Column: 42003_2022_3708_MOESM8_ESM.xlsx-Fig_1E-Protein_1; 42003_2022_3708_MOESM5_ESM.xlsx-C-M4K4_vs_BioID-CTRL-Alternate_ID
Caption: negative Log10 p-values of Student’s t-test. Enriched proteins are highlighted in red (p < 0.0**5**)  Supplementary Data 5
Genes (1095): CSNK2B, DHX36, NSFL1C, CEP170, SNRPD1, BCAS2, WASHC5, ANKRD28, RBBP5, STRN4, WASL, GIGYF2, PHF12, TBK1, DAPK3, PRDX6, WIPI2, HDGFL2, RBSN, SDC4, DNAH12, EIF3L, YTHDF2, RPLP2, MED23, SRPK1, CARD11, SWAP70, MYOF, GATAD1, STRIP1, LARP4B, MYO1A, ZFYVE16, NANS, PSIP1, KDM5A, TRIM28, PTPN12, PRPF19, CTPS1, ZMYM4, TUBB6, RPRD2, DDX41, EHMT2, OCRL, AFTPH, FNBP4, CCN2, MTA3, RPS10, STRAP, POLD3, GPC6, SLC25A31, CAVIN1, NFKBIE, MTA1, LSM3, WDCP, FOXK1, USP47, IGF2R, DARS1, MTHFD1, AFDN, GOLGA5, ANLN, XAB2, ASCC2, PSMC5, CPQ, CAPRIN1, CCDC170, SLC25A6, CAVIN3, CD2BP2, PRKACB, AP2A1, YBX3, IPO9, EPHA2, PRPF40A, ARCN1, NHSL3, LRRC59, CUL4B, NCOR2, KIF5C, HCFC1, NUDT5, WIPF2, RANBP2, PACS1, EHMT1, CHD4, DNTTIP1, NSL1, KIAA1217, RPL38, EEF1G, WDR70, CNN3, TJAP1, CAMSAP1, EEF1D, TEX2, SIKE1, PFDN2, RNPS1, ACTR8, R3HCC1L, ARHGEF7, PSME3, H1-5, GOLGA4, RPL21, NIBAN2, CKAP5, CHMP4B, BACC1, HOOK1, UBE2I, SNRPB2, YWHAB, TRIP12, CORO2B, ATP2A2, RALGAPA1, UTP14A, VPS33B, PSMA6, AKAP1, KLC1, SPATS2L, ANKHD1, LZTS1, SNX18, RPL35A, ZC3H15, RAB10, MX2, STRIP2, YWHAZ, EHD4, PIAS2, AAK1, CLINT1, RPL12, VCL, ARHGAP29, USP8, DSTN, PRPF31, SMARCC1, AP1M1, NARS1, MBD3, AGO3, RBM25, GTF3C1, BPTF, NIFK, SRRT, NES, SPDL1, SMARCE1, PDCD11, NEFH, SRP14, CCT6B, TAF6L, WDR91, PTBP3, TRAPPC3, POP1, PIP, DNAJB4, YEATS2, MDC1, CENPE, DHX30, BABAM2, USO1, GTF3C5, BLM, MYO1E, PFKL, HEXIM1, WTAP, TGM2, FHL1, BANF1, PPP1R18, RAP1B, PALS1, EIF3E, FASN, GPN1, TMPO, POLR2A, CDC16, PTPN23, ARHGAP35, PIK3C3, SSB, RPA1, BTF3L4, MED27, PPP4R2, TAF5, COPE, SDC1, DPY30, PUM1, PLRG1, SGF29, FMR1, SMG1, SUGT1, GOLGA2, GNB2, TSC1, MINK1, ALMS1, SRSF9, SIPA1L3, UPF1, COL1A2, BRCC3, TANC2, DIS3, TBL3, AFF4, NUP62, RECQL, GEMIN5, SIN3A, COPB1, EPB41L3, CSNK1A1, DRG1, CPSF7, CROCC, IFT81, PPP2CA, TRAPPC9, ERCC6L, LACTB, ZC3H11A, TPD52L2, NAPG, HNRNPM, WDHD1, STRN3, CCAR1, SMARCA4, U2SURP, HSPA6, TBC1D5, KIF2A, RPL34, CCNT1, ORC3, NXN, HMGA2, SYNRG, RRP12, RBBP7, NUDC, COPG1, HRNR, RUVBL2, DHX29, REPS1, SNAP23, CAMSAP2, PLOD3, DKC1, PABPN1, SMC4, TMEM263, TRIP4, MED10, SH3GL1, ADD1, PHRF1, GSN, PRKACA, GCN1, POP7, MAGEB2, DNAAF10, POGZ, GPKOW, TRIM25, GPATCH4, CDK6, CIAPIN1, MRTFB, RRP1B, PPP6R3, GPATCH8, IGF2BP2, ZNF185, PPP2R5C, YWHAG, DNM1, ACTL6A, IARS1, SRSF11, TAF6, LSM8, SUGP2, ABCE1, FAM91A1, KMT2A, YWHAQ, CC2D1A, DIS3L, RPRD1B, VPS51, HDLBP, SF3B4, WARS1, ASH2L, MAP3K7, ANKRD17, HP1BP3, EXOSC5, SMARCA2, RAE1, CYFIP1, MAP1B, TPD52, ACLY, PSMC4, DVL2, CACYBP, CHERP, DIP2B, POLR1C, SPECC1, CNOT9, TAF2, CUL3, SNRPD2, SRP9, VPS13C, DDX55, GNL2, TRMT6, KPNA2, RPN1, PRMT1, BASP1, OGT, EIF2AK2, SYNPO, CASK, CDK13, TLN2, ABI2, NUP98, CAD, ASAP1, TAF5L, MTA2, EIF3M, CDC42BPB, TP53BP1, BOD1L1, MOB4, TBL2, PPM1G, TLN1, HSPA4, KIF13A, HSPE1, RPS17, UBAP2, MED9, PPFIA1, TRA2A, CCN1, KDM1A, PCNP, CEBPZ, IMPDH2, TOX4, DHX15, ILK, DVL1, PRMT5, FLOT2, RCC2, XPO1, DAB2IP, CDV3, PPIL4, EPB41L2, IBTK, PCMT1, NFRKB, RPL5, EPPK1, NUP133, DNMBP, RPAP3, MED7, PCLO, RPS6KA1, SF3B6, TBPL1, TMOD2, VCP, LDHB, RFX5, MGA, ZC3H13, TRIP11, CENPV, SCFD1, WASHC4, DPYSL2, PURB, VARS1, ATG2B, ATE1, CAV1, CBX5, PSME3IP1, CALD1, KNOP1, RPL18A, SEC16A, RBM28, MAGEC2, PSMD6, RPS13, SPART, RING1, ZFP91, PDE4DIP, GLIPR2, SMCHD1, ECHDC1, CGN, NR3C1, DIAPH1, EXOSC10, LIMS1, MRPL11, RAB3GAP2, PAWR, PSMD13, AMPD2, FHL2, RPLP1, PALM2AKAP2, MYO9B, NELFA, CRYBG3, MSH6, COPS4, CHD7, MED24, RIC8A, RRBP1, IMMT, ATP1A1, PRKAR1A, S100A11, TNNT1, PHF3, GART, TXLNG, BMS1, EIF4E, RPA3, MYO5B, DCD, TRAPPC14, CEP192, PDS5A, PYM1, VIRMA, AHCTF1, AP2A2, RPL36, RAB11FIP5, EXOSC8, NCAPH, RANGAP1, RPL32, GFPT1, TASOR, INTS12, CLTC, TNS3, THOC6, TAF15, TNPO1, ZNF318, EZHIP, DYNLL1, SMNDC1, ECPAS, GNB1, PAK2, PARD3, NASP, GNG12, CDC42BPA, CPSF6, CLMN, SERBP1, RBM10, RPL6, ENAH, CSNK2A1, PPP2R5D, SRP68, RBM15, PRKAR2A, ERBIN, ZNF622, TAGLN2, ASCC3, RPS20, ADD2, NEK9, ESYT1, SMARCD1, EGFR, NELFE, DOCK6, SLK, SON, SAMM50, KIF5A, NUMA1, PIH1D1, DNM2, SRSF10, RFLNB, GPC4, URI1, AP2M1, LSM2, TAF12, CNOT1, RTN4, FXR2, WDR45, PRCC, MED20, SNRNP70, CCNC, CLIC1, IFT74, PSMD7, LIN54, TOPBP1, PRKAR2B, EIF3A, EHBP1, SETX, MTREX, LYAR, ACIN1, RPS24, CPSF4, PICALM, SRRM1, FUBP1, DBNL, H1-10, SEH1L, COPB2, NAP1L1, ABI1, EIF5B, RASAL2, ST13, AKAP12, BCAS3, XRN1, YWHAE, ZNF687, USP10, EPB41, SYNJ2, EFCAB5, GIT1, RBBP4, MTDH, SNW1, OBI1, CDC27, NOLC1, STRN, RELA, PFKP, ARHGAP31, CSRP1, SET, SF3A2, DDX23, RAPGEF6, USP39, LYPLA2, YTHDF1, TXNL1, SRP54, RABL6, CNN2, PDLIM5, PRRC2B, FUBP3, MCM3, PML, CSDE1, EIF3K, PIK3R4, EXOSC3, NUFIP2, GNAT3, PRRC2C, H2AC1, GATAD2B, EIF4G2, MAP4K4, BAG3, PXN, CPSF1, BIRC6, PPP4R3A, RPP25L, CDKN2AIP, TMOD1, BABAM1, HAUS5, HERC2, CRISPLD2, NCOR1, EXOSC6, BCLAF1, EIF5, PPP6R1, ILKAP, DVL3, RPL13A, MAPRE1, PPP1R2, FXR1, PFDN4, FAM114A2, EPS15, PALLD, CZIB, SMC2, PSMC3, LMO7, DHRS2, NOL6, AIMP1, VIPAS39, OGA, GAR1, CSNK2A2, SH3KBP1, LPXN, HNRNPF, IFI16, LRRFIP1, BIN1, PCBP3, POLR1G, UTP18, KTN1, AHNAK2, GIT2, NCAPG, CHD8, DHX38, EIF4A3, AP2S1, TSR1, BRIX1, POLD2, NUP153, PRRC2A, KPNA1, C1QBP, ZC3H4, PPP1CA, MED14, LTV1, DICER1, THBS1, AGTPBP1, PDAP1, SART1, SDC2, PURA, FGF2, DNAJB1, LPP, SCRIB, WDR11, TAF10, PSMD12, MPDZ, BLTP3A, SF3B5, PHF5A, MED11, JPT2, IQGAP1, AGRN, RBM27, CHAMP1, PSMD2, CAST, EIF3I, NCKAP1, NAP1L4, CD2AP, TOP1, IST1, MAP4, NIPBL, POLA1, NME2, HNRNPUL1, LRWD1, SMARCA1, CPSF2, ADNP, MYH11, DCTN1, UBE2M, ARHGEF18, COL6A2, RPS4X, MRE11, NUP50, NUP107, RALGAPB, HDGF, SLMAP, TAF9, ERCC3, EIF2S2, SNRPB, UCHL5, WBP11, EDC4, STAT3, PUM3, ARF1, BICD1, NBN, GID8, CDC23, TNIK, PUF60, AARSD1, STAU2, WDR82, MCM5, DMAP1, TAF1, STIP1, EXOSC7, KIF21B, FIP1L1, ZC3HAV1, HDAC2, PLA2G4A, PRPF6, EIF2A, PSMD11, PUS7, CASP3, PALMD, MASTL, NUDT21, PMF1, SEC24A, NACA, G6PD, PSMD3, LBR, EIF5A, PRMT7, HDAC3, CHORDC1, NCBP1, AGO2, YLPM1, AFAP1L2, AHSA1, EIF2S1, RBMX2, STAT1, PLEKHA5, TTF2, PSMD14, IPO7, BICD2, SPATS2, MED1, PPP6C, EML4, NSUN2, BCR, PFN1, CAMK2D, PPP1R10, DNM1L, ARFGAP1, G3BP1, SRPK2, ADAR, PSMC6, GTF2I, PSMC2, MOV10, TP53, FAM120A, FKBP15, RDX, RPA2, TAF9B, RANBP9, SUPT20H, ERCC5, AGFG1, EIF3D, HAUS6, EIF3C, PARVA, ZMYND8, UBAP2L, HSPH1, EXOSC9, PPP1CB, BUB3, GPS1, NAV1, PGAM1, MACF1, PHLDB2, SF3B2, INPPL1, PSMD1, WDR26, PSMD5, SBNO1, MYL1, ZYX, CIRBP, CNOT3, LGALS8, SH3PXD2B, TWF2, THRAP3, GNPDA1, RFC1, MYO1C, ARFGAP2, VAPB, EXOSC4, XRN2, EMSY, EIF3H, LARP1, RNF2, ALYREF, S100A10, KHDRBS1, MED17, EIF3G, POLR1A, NSRP1, KIF26B, DNAJA1, ZNF638, MED16, SNX9, SIPA1L1, RFLNA, ARF6, TAB1, RTCB, RAB3GAP1, RPS5, AFG2A, U2AF2, STIM1, SETD2, MED12, CHD1, ERCC4, TXLNA, VASP, ARHGAP17, SKA3, HDAC1, TRMT1L, CHAF1B, PHB2, PFKM, G3BP2, WNK1, DDX42, ATXN2L, LUC7L3, ATP2A3, MCM3AP, SRPRA, MAP1A, DIDO1, VPS45, GATAD2A, NAT10, STK3, TTN, GTF2H4, GLO1, CNOT12, THOC1, PSMD4, INTS1, EIF4G1, ITSN2, RTRAF, EIF3B, RAD50, TTK, EIF6, TJP2, XRCC1, CBX1, AP3M1, MED4, RICTOR, KNL1, KARS1, POLR2E, EPS15L1, ANAPC1, POLR2B, CHAF1A, CAP1, MCM7, TCOF1, ELOC, MSH2, FARP1, ABCD3, EIF3J, YKT6, CWC27, USP7, CCDC22, TXN, CD59, EXOSC2, PSMC1, CAND1, SRPRB, EIF4G3, CDK9, CHMP5, UBR4, WASHC2C, THOC2, WAPL, PAICS, BACH1, MADD, STMN1, FILIP1L, SERPINB12, RIF1, CDK12, MED19, ASCC1, ERH, AKAP9, SACK1H, TAB2, SPTBN2, OXSR1, SLC17A8, PSPC1, FTSJ3, CPSF3, CAMK2G, MCRIP1, MYLK, SPAG9, TADA3, TCERG1, ZC3H14, AP3D1, MED15, TRRAP, PDLIM1, RPL35, PCF11, KGD4, GTF2F1, PABPC1L, TUBB1, PNN, GPRIN1, TRIO, PPP2R1A, NFKB1, CCDC88A, PLIN3, SPTBN5, RBM26, SF3A3, ETF1, MED8, EEF1B2, NT5E, RPL17, SMARCA5, TRAPPC10, RBM17, GSPT1, SEPTIN9, ARGLU1, DHX57, USP11, SFN, FARSB, FARSA, BCCIP, KHDRBS2, KIF4A, KEAP1, TBL1XR1, CTNND1, WASF2, NOL10, EIF4B, PPIH, DNTTIP2, TPR, ZC3H18, TAF4, DYNC1LI2, RPS26, RACK1, SART3, EIF3F, TANC1, HAUS4, DSN1, LSM12, SLC4A1AP, KPNA4, MYBBP1A, NT5C2, UBA1, AP2B1, GAPVD1, PRPF3, VAPA, WDR33, DNAJB6, DNAJA3, MID1, LIMCH1, RBBP6, FGFR1OP2, RSU1, BTF3, ATP5F1B, WASHC2A, COPG2, POLD1, GPC1, PRPF4, SNX1, SUB1, GNAS

Column: 42003_2022_3708_MOESM18_ESM.xlsx-Fig_S7A-bFGF_vs_UT
Caption: Supplementary Data 15
Genes (13): NTRK2, YES1, NTRK3, IGF1R, PTK2B, PTK2, NTRK1, ERBB3, MATK, HCK, BLK, LTK, INSRR
